Paper: PMC5354637
Source: Rummagene, which extracts columns of genes from supplementary tables. Genes are given as human symbols even where the study used another organism, and not in the table's order.

Column: oncotarget-08-10007-s002.xlsx-Sheet1-Unnamed_2
Genes (237): AADAC, ABCE1, ACBD7, ACYP2, AFP, AHCYL1, AK4, AKIRIN1, ALB, ALG1, ANXA8, APOB, ARAP3, ARHGAP22, ARHGAP27, ARRB1, ASAP3, ASGR1, ASGR2, ATP1B1, BGN, BLMH, BLVRA, BMP2, BST2, BTNL8, CA2, CACHD1, CAMK1D, CAV1, CAVIN3, CCNDBP1, CCZ1B, CD74, CDC7, CDH6, CHST13, CHST15, CITED2, CLCC1, CLDN3, CLIC3, CLMP, CMBL, COL26A1, COL2A1, COL4A6, CPA2, CPN1, CRABP2, CST1, CTPS1, DPM3, DUSP6, EEF1A2, EFNA1, EMP1, ENPEP, EPN3, ERVMER34-1, ETV5, FABP5, FAM171A1, FANCG, FBLN2, FGA, FGB, FGD3, FJX1, FLNC, FOXA3, FRAS1, FRMD6, FSCN1, FSTL5, FUBP1, FXYD5, GAD1, GAS6, GBA3, GCHFR, GCNT3, GPRC5C, GSDMD, HIPK2, HK1, HKDC1, HOXC6, HS6ST2, HSD17B2, HSPA12A, HYOU1, IER3, IL17D, INHBB, IQGAP1, JAG1, KANK4, KCTD14, KISS1R, KITLG, KLHL36, KNG1, KREMEN2, KYNU, LAMA3, LARGE1, LCP1, LDLRAD3, LGALS3BP, LGALS8, LIPC, LIPG, LRP8, LRPAP1, LRRN4, LYZ, MALL, MARCKSL1, MFNG, MMP1, MPZL2, MTTP, MTX3, MUC1, MUC5AC, MVP, MX1, MYC, MYL3, NDRG4, NMB, NOX1, NPNT, NR5A2, NRCAM, OAF, OCIAD2, ODAM, ORM2, OVOL2, PABPC4, PAGE4, PALLD, PAM, PAMR1, PAQR4, PCED1B, PCSK5, PDE4D, PDE5A, PDGFRA, PGM1, PHLDA1, PIK3R1, PIWIL1, PLA2G10, PLAC8, PLD5, PLTP, PMEL, PMP22, PPIC, PPP1R14A, PPP1R16A, PRNP, PRR15L, PTPRR, RABGGTB, RAP1GAP, RAP1GDS1, RASD1, RDH5, RHBDD3, S100A4, SARM1, SAT1, SCNN1A, SCRIB, SEL1L3, SERBP1, SERPINA1, SLC10A4, SLC18B1, SLC1A3, SLC27A3, SLC35D3, SLC36A4, SLC3A1, SLC44A3, SLC4A8, SLC50A1, SLC7A9, SMAGP, SNUPN, SNURF, SORBS2, SOX9, SPIRE1, SPRY1, SRPX, ST6GAL1, STAT2, STK39, STMN3, SYT7, TAC3, TACSTD2, TAPBPL, TBC1D16, TENM3, TENT5A, TM7SF2, TMED5, TMEM45A, TNFRSF1B, TP53I13, TSPAN8, TST, TTC17, TUBB3, TYSND1, UCHL1, UGT1A6, UPB1, VCAN, VTN, WDR43, WNT5B, WWP2, WWTR1, XKR8, ZBTB42, ZNF280D, ZNF679, ZNF816, ZSCAN5A

Column: oncotarget-08-10007-s002.xlsx-Sheet1-Unnamed_5
Genes (46): A4GALT, ABCA1, ACTA1, ANKLE1, ANXA1, ARHGDIB, BUD31, C1orf116, CD14, CEACAM1, CGNL1, CILK1, CLRN3, CLSTN2, COCH, COL2A1, DRAM1, DUSP5, EIF3J, EPB41L5, EPHB2, FAR2, FERMT2, FOXC1, GCNT3, GPRC5A, HABP2, HSPB8, IDH1, KLF6, LAMA1, MAP2K3, MTR, MUC13, NCOA7, NPW, OLR1, PTGS2, RNF146, SCNN1A, SLC2A8, SUSD2, SYP, TENT5C, TFPI, TRIM33
